Paper: PMC5737414
Source: Rummagene, which extracts columns of genes from supplementary tables. Genes are given as human symbols even where the study used another organism, and not in the table's order.

Column: gkx456.nxml--Gene
Caption: Table **3**  Genes significant for differential mean and dispersion of sun-exposed versus sun-protected skin tissues with respect to the threshold |log2FC| > 1Genes significant for differential mean but not differential dispersionC10orf99FAM83ALHFPL3-AS1NELL2RP11-252C15.1RP11-371I1.2RP11-529A4.7SIX1SNORA75STMN2VGLL2ZNF385BGenes significant for differential variability but not differential meanAC003958.2AC018442.1ACKR2ACTC1ALOX15BAPOC1AWAT1CBLN2CPHL1PCTB-36O1.7EEF1A1P11FADS1FAR2GPRC5DHGDHIST1H1CHIST1H1EHIST1H2AEHIST1H2BGHIST1H3DHIST1H3HHRKhsa-mir-6723HSD17B2HSPA5HSPA6ID1KRT17P1KRT39KRT41PKRT6BMC5RMIR22HGMOGAT2MTND2P28MYH3PDE6APDZK1PLIN5RP11-206M11.7RP11-325K4.3RP11-325P15.2RP11-38H17.1RP11-829H16.3RP11-845M18.6RP11-849I19.1RP4-555D20.2RP5-857K21.7RPL29P14SLC6A1SNORD3ASNORD3DTRIM55
Genes (37): ACKR2, ACTC1, ALOX15B, APOC1, AWAT1, CBLN2, FADS1, FAR2, GPR15LG, GPRC5D, H1-2, H1-4, H2AC8, H3C10, H3C4, HGD, HRK, HSD17B2, HSPA5, HSPA6, ID1, KRT39, KRT6B, MC5R, MOGAT2, MYH3, NELL2, PDE6A, PDZK1, PLIN5, SACK1A, SIX1, SLC6A1, STMN2, TRIM55, VGLL2, ZNF385B
